Paper: PMC11570600
Source: Rummagene, which extracts columns of genes from supplementary tables. Genes are given as human symbols even where the study used another organism, and not in the table's order.

Column: 41467_2024_54387_MOESM5_ESM.xlsx-Fig2b-Gene_Mutation_frecuency
Genes (13): ACVR2A, ARID1A, ARID2, BAP1, BRD7, CDKN2A, ELF3, IDH1, KRAS, PBRM1, PTEN, SAV1, TP53
